Paper: PMC5633377
Gene lists read by software from the paper's tables and supplementary files (Rummagene). Names were converted to human gene symbols, whatever the organism studied; row order is not kept.

Column: 3257.nxml--Gene; 3257FileS1.docx-1-Gene
Caption: Of the 17 validated variants (**Table 1**)  List of mutations detected in familiesGJA3GJA8CRYAACRYGSCRYGAchr3:110841054CRYBB2chr3:133191301GCNT2MIPchr3:46009288
Genes (8): GJA3 GJA8 MIP CRYBB2 CRYGS GCNT2 CRYAA CRYGA

Column: 3257FileS1.docx-0-Name
Caption: Click here for additional data file
Genes (50): AGK VIM NECTIN3 MIP EFNA5 PITX3 EYA1 FTL CRYBB3 GCNT2 TMEM114 SOX2 CRYAA CRYGA SOX1 SORD GALK1 PAX6 CRYAB CRYBB1 GJA3 TDRD7 CRYGC BFSP1 EPHA2 FOXE3 COL4A1 PCBD1 CHMP4B SPARC GALE LIM2 CRYGS VSX2 NHS PITX2 FYCO1 MAF NSDHL CRYGB CRYBA4 CRYGD GJA1 HSF4 CRYBB2 BFSP2 SIX5 CRYBA1 GJA8 NRCAM
